Paper: PMC3497284
Source: Rummagene, which extracts columns of genes from supplementary tables. Genes are given as human symbols even where the study used another organism, and not in the table's order.

Column: ijms-13-12519.nxml--Gene
Caption: primers specific for uPA/uPAR, SCF/c-Kit, SDF-1/CXCR4, VEGF/VEGFR2, and MCP-1/CCR2. Primer sequences are presented in **Table 2**  Sequences of the qRT-PCR primersuPAuPARSCFc-KitSDF-1CXCR4VEGFVEGFR2MCP-1CCR-2
Genes (6): VEGFA, CCL2, KDR, KITLG, CXCR4, CCR2
